Paper: PMC5003782
Gene lists read by software from the paper's tables and supplementary files (Rummagene). Names were converted to human gene symbols, whatever the organism studied; row order is not kept.

Column: nihms735489.nxml--Gene
Caption: in the same gene. The exclusion process ultimately identified six cancer-gene combinations for testing (**Table 1**)  Statistical test on whether variant allele fraction (VAF) of complex indels is higher than VAF of simple variantsEGFRTP53VHLPBRM1PIK3R1PTEN
Genes (6): EGFR PBRM1 PIK3R1 PTEN TP53 VHL

Column: NIHMS735489-supplement-9.xlsx-WGS_Validation_Somatic_Sites-gene
Caption: indels appeared higher than those of other simple forms of variant in given samples (**Supplementary Table 9**)
Genes (25): ACVR2B ALK ARID1A ATRX CASP8 CDH1 CDKN2A CENPL DIDO1 EXO1 FAT1 KIT MED23 MET PARP1 PBRM1 PIK3R1 RAF1 RB1 SETD2 SOX9 SPEN STAG2 TP53 USP1

Column: NIHMS735489-supplement-5.xlsx-Sheet1-Exome-wide_complex_indels
Caption: to these elevated numbers using MuSiC23 (Methods), but did not detect any substantial correlation (**Supplementary Table 5**)
Genes (1434): A2M A4GALT AASS ABCA1 ABCA13 ABCA8 ABCB10 ABCB6 ABCC11 ABHD6 ABITRAM ABL2 ABR ACACA ACACB ACCSL ACKR3 ACOT11 ACOT9 ACSL3 ACTA2 ACTB ACTG1 ACTN2 ACTN4 ACTR1A ACTR3 ADA2 ADAMDEC1 ADAMTS20 ADAP2 ADCY10 ADCY5 ADCYAP1R1 ADGRB3 ADGRD1 ADGRE3 ADK ADNP2 ADORA3 ADSS1 AFF1 AFF3 AGAP1 AGBL4 AGTPBP1 AGTR1 AHCYL2 AHNAK AIM2 AJUBA AK1 AKAP1 AKAP10 AKAP5 AKAP6 AKR1B10 AKT2 ALDH1A3 ALDH2 ALDH4A1 ALDH6A1 ALK ALMS1 ALOX15 ALS2 AMER1 AMOT ANAPC5 ANKHD1 ANKMY1 ANKRD11 ANKRD12 ANKRD30B ANO1 ANO4 AP2A1 AP3B1 AP3D1 APC APOB APOBEC3C APOBR APPBP2 APPL2 AQR AR ARAP2 ARF3 ARFIP1 ARHGAP19 ARHGAP20 ARHGAP22 ARHGAP26 ARHGAP32 ARHGAP35 ARHGAP45 ARHGEF15 ARHGEF17 ARHGEF37 ARHGEF4 ARID1A ARID4B ARID5B ARMC6 ARPP21 ASIC3 ASPH ASPM ASPSCR1 ASTN1 ATAD3A ATF7IP2 ATG7 ATP10D ATP11A ATP23 ATP2A2 ATP2B2 ATP2C2 ATP5MF-PTCD1 ATP6AP2 ATP6V0A4 ATP8B2 ATRN ATRX ATXN2 ATXN2L ATXN7L1 ATXN7L3 AVPR1A AXIN1 AXIN2 AZI2 AZU1 B3GNT4 B4GALT1 BAZ2B BBS7 BCAR1 BCL7B BEST3 BIN3 BIRC6 BIVM-ERCC5 BLM BLTP3A BOC BORA BPI BPIFB4 BPTF BRAF BRCA2 BRD8 BRME1 BROX BRWD3 BSN C10orf71 C10orf90 C12orf57 C1orf141 C2orf15 C5 C6orf118 C9orf152 CA3 CA5A CA9 CAB39 CACNA1G CACNA1I CACNA1S CACNB2 CAD CADM4 CADPS2 CAMTA1 CAP1 CAPN12 CAPRIN2 CAPS2 CARD11 CARD19 CARF CARMIL3 CASP8 CATSPERD CAV2 CCDC127 CCDC149 CCDC15 CCDC17 CCDC171 CCDC178 CCDC183 CCDC42 CCDC51 CCDC61 CCDC63 CCDC71 CCDC88C CCDC90B CCL27 CCNA1 CCNH CCNY CCR1 CD177 CDAN1 CDCA3 CDH1 CDH10 CDH23 CDHR4 CDKAL1 CDKL1 CDKN2A CDNF CDON CELF2 CENPE CEP164 CEP250 CEP290 CEP295 CEP68 CEPT1 CERS4 CFAP161 CFAP47 CFAP54 CFAP58 CHD2 CHD3 CHD6 CHD7 CHD8 CHMP4A CHRNA4 CILK1 CIP2A CIRSR CIT CLASP2 CLCN5 CLCNKA CLCNKB CLDN11 CLDN15 CLIP1 CLSTN3 CLTB CLTC CLUH CMYA5 CNDP1 CNGA1 CNGA4 CNOT1 CNOT12 CNOT8 CNTN2 CNTNAP4 CNTRL COBLL1 COG5 COL12A1 COL14A1 COL4A4 COL5A2 COL7A1 COPB2 COQ8B CORO6 CPLANE1 CPNE7 CPT1B CR2 CRABP2 CREBBP CRISP3 CRTC3 CRY1 CRYBB2 CRYGN CSAG1 CSDE1 CSE1L CSMD3 CSNK1G2 CSNK2A1 CTC1 CTCF CTDSPL CTNNA3 CTNS CTSC CTSK CTSS CTTNBP2NL CUL2 CUL9 CUTA CUX1 CWF19L2 CX3CR1 CXCL14 CYP4X1 CYP8B1 DAGLA DAPK1 DAPP1 DAZAP1 DCAF10 DCAF13 DCAF8 DCC DCDC1 DCHS1 DCHS2 DCLK1 DCN DCX DDI2 DDX39B DDX5 DDX55 DDX60 DDX60L DEAF1 DENND1B DENND2A DENND4A DEPTOR DERL2 DGCR2 DHX38 DIDO1 DLC1 DLEC1 DLG5 DLK2 DLX4 DMKN DMRTB1 DMXL2 DNAAF19 DNAAF2 DNAH1 DNAH2 DNAH8 DNAJA4 DNAJC16 DNASE1 DNM3 DNMT3A DOCK4 DOCK8 DOK6 DOP1A DPCD DPEP1 DPM1 DPRX DPYSL5 DQX1 DRC5 DSCAM DSE DSG4 DSP DST DUS3L DUSP16 DVL1 DYNC1H1 DYNC2H1 DYNC2I2 DYRK1A E2F1 E2F4 EBF2 EBF3 ECE2 EDA EEF2 EFCAB6 EFEMP1 EFNA4 EFNB2 EGFR EHD1 EIF2D EIF4G1 ELAPOR1 ELF3 ELMO2 EME1 EMID1 EMILIN2 EMILIN3 EML4 EML5 ENAH ENDOU ENGASE ENOSF1 ENOX2 EP300 EP400 EPB41L2 EPB41L3 EPG5 EPPK1 EPS8 EPX ERBB4 ERF ERN1 ERP44 ESCO1 ESYT2 ETV5 ETV6 EVL EXO1 EXOC2 EXPH5 F10 F11R FADS1 FAM107B FAM120C FAM186B FANCD2 FANCE FARP2 FAT1 FAT2 FAT3 FAT4 FBH1 FBLN2 FBN1 FBN3 FBP2 FBXL7 FBXO3 FBXO43 FCAMR FCRL3 FCRL5 FDXR FER1L6 FGD2 FGF3 FGF9 FGFR1 FHIP2A FHL2 FIGNL1 FKBP4 FLNA FLNB FLOT1 FNDC7 FOXC1 FOXD2 FOXG1 FOXH1 FOXM1 FOXN2 FOXO4 FOXP1 FRK FSD1 FUS FYB2 FZD2 GABRG3 GABRQ GAL GALNT10 GALNT12 GALNT17 GALNT3 GAS2L2 GATA3 GBF1 GDPD5 GEMIN4 GEMIN5 GHDC GIT1 GLB1 GLIS3 GNAI1 GNB5 GNPTG GOLGA4 GOPC GPATCH1 GPBP1 GPBP1L1 GPC5 GPD2 GPHN GPLD1 GPR141 GPR148 GPR3 GPR88 GPRIN1 GRB14 GRHL3 GRID1 GRIN2B GRIN3B GRM1 GRWD1 GTF2E1 GYG1 H1-6 H2AC16 H2AC20 H2AC6 H2BC15 HAP1 HAPLN1 HARBI1 HCFC2 HDAC2 HEATR1 HEATR5A HEATR5B HERC2 HERC3 HHIPL1 HHLA2 HIP1 HIRA HIVEP1 HK3 HLA-B HMCES HMCN1 HMGA1 HMGCR HMGN5 HMX3 HNF4G HNRNPD HNRNPUL2 HOXA10 HPS3 HS2ST1 HSD17B10 HSD17B13 HSD17B4 HSD17B8 HSPA12A HSPA8 HSPB8 HSPH1 HTATSF1 HTR2A HYLS1 IARS1 IBTK IDH2 IFIT1 IFT74 IFT81 IGF2R IGHMBP2 IGSF8 IKZF2 IKZF4 IL15RA IL16 IL17RC IL20 IL20RB IL27 IMPA1 IMPG1 IMPG2 INTS10 INTS12 IQUB ITFG2 ITGA1 ITGA7 ITGAD ITGAX ITGB7 ITIH1 ITPR3 ITSN2 JHY JMJD1C JRKL KALRN KANSL1 KAT5 KBTBD4 KCNB2 KCNC4 KCNIP1 KCNJ2 KCNJ6 KCNK17 KCNT2 KCTD1 KCTD10 KDF1 KDM3B KIAA0232 KIAA0408 KIAA0825 KIAA1549L KIAA1755 KIAA1958 KIF1B KIF2A KIF2C KIF3C KIFC1 KIFC3 KIR2DL2 KIR2DS4 KIT KLC1 KLF5 KLF8 KLHL14 KLHL24 KLHL35 KLHL40 KLK9 KLRD1 KMT2A KMT2B KMT2C KMT2D KPNA6 KRI1 KRT13 KRT2 KRT82 L1CAM L3MBTL4 LAMA1 LAMA2 LAMA3 LAMA5 LAMB1 LAMC3 LARP4 LCE2A LCE2D LCP2 LCT LCTL LDHB LEKR1 LEO1 LGALS12 LGI2 LGR5 LIMD1 LINS1 LOXL3 LPAR1 LPIN1 LRIG1 LRP1B LRP2 LRPPRC LRRC23 LRRC36 LRRC66 LRRC7 LRRC8A LRRC8E LRRFIP1 LRRIQ1 LRRN2 LRWD1 LYST MACF1 MAFB MAGEC2 MALRD1 MAML1 MAML2 MANBA MAOB MAP1B MAP2K7 MAP3K12 MAP3K19 MAP3K3 MAP4K4 MAPK8IP3 MAPKAPK3 MAPT MAT1A MAVS MBD2 MBD3 MBOAT1 MBTPS1 MCM6 MCPH1 MDM2 MED12 MED12L MEDAG MEGF8 MELK MEN1 MET METTL27 MFAP3L MFSD2B MGAT3 MICA MICAL3 MIDEAS MINDY3 MIPEP MLH1 MLH3 MLLT10 MLYCD MMACHC MMP16 MMRN2 MOG MOGAT3 MORC4 MOV10 MOV10L1 MPP2 MRE11 MRGPRX1 MRM2 MROH2A MROH6 MRPL3 MS4A3 MSH6 MST1 MST1R MTMR14 MTOR MTREX MTRF1L MUC16 MUC19 MUC3A MUC6 MXI1 MYBBP1A MYBPC2 MYH13 MYH2 MYH9 MYO15A MYO18A MYO18B MYO1H MYO5B MYO6 MYOM1 MYOM2 MYOM3 MYOZ2 MYZAP MZF1 NAGA NAGK NAGPA NAV2 NBEAL2 NCAPD3 NCOA4 NCOR1 NDNF NDUFB10 NEB NECAB2 NENF NES NF1 NFASC NFE2L2 NFRKB NIBAN1 NIBAN2 NID1 NINJ1 NIPAL3 NLGN1 NLRC3 NLRP1 NLRP14 NLRP8 NLRP9 NME5 NMS NOL4 NOLC1 NOP56 NOP58 NOTCH4 NOXRED1 NPBWR2 NPC1 NPDC1 NPHP1 NPHS1 NR2C1 NR5A2 NRK NRN1 NRXN2 NSDHL NSMCE3 NSUN2 NT5M NTRK2 NTRK3 NUAK2 NUDCD1 NUDT17 NUF2 NUMBL NUP205 NUP58 OASL OBP2B OBSCN ODF2L OGDH OIT3 OLIG2 OPN4 OR10A2 OR10AG1 OR11L1 OR13G1 OR1G1 OR2F2 OR2L2 OR2T1 OR2T10 OR2T12 OR4F15 OR4N2 OR5AK2 OR5AS1 OR5D14 OR6X1 OR9Q1 OS9 OSBPL6 OVOL2 P2RX3 P2RY8 P3H1 PABIR1 PACS1 PADI4 PAICS PALD1 PAM PAPOLA PAQR3 PAQR6 PARL PARP9 PARVA PATZ1 PBK PCCA PCDH17 PCDH19 PCDH9 PCDHGA11 PCDHGB6 PCF11 PCID2 PCIF1 PCLO PCSK6 PDE1C PDE2A PDIA4 PDIA5 PDLIM7 PDZD8 PECR PEG3 PER2 PFDN5 PGK2 PGM2L1 PHAF1 PHAX PHF14 PHF2 PHF20 PHF23 PHLDB1 PHYHIPL PI4KA PIAS1 PIBF1 PIGA PIGK PIK3C2B PIK3CA PIK3R1 PIK3R3 PIP4K2B PISD PITPNM3 PITX3 PKD1L1 PKHD1 PKHD1L1 PKP1 PLA1A PLA2G4F PLB1 PLD5 PLEK PLEKHG1 PLEKHG3 PLEKHH3 PLK1 PML PNCK PNMA5 PNMA8B PNMT PNN PNPLA3 POFUT1 POGK POLE POLG POLR1D POLR1G POLR2G POLR3A POSTN PPARGC1A PPP1CB PPP1R21 PPP1R3F PPP4R4 PPP6C PPT1 PPWD1 PRDM12 PREX1 PREX2 PRKAA1 PRKAR1B PRKN PRORP PROX2 PRPF8 PRRC2A PRRC2C PRSS35 PRSS48 PRTG PSAP PSG4 PSMB10 PSMC4 PSMD3 PSTPIP1 PTAR1 PTCH2 PTEN PTGS1 PTK2B PTPA PTPRB PTPRC PTPRD PTPRF PTPRN2 PTPRQ PTPRZ1 PUS1 PVR PYGB PYGM QRFP QRSL1 R3HDM1 RAB11FIP1 RAB11FIP5 RAB3GAP1 RAB4A RAB5C RABGGTA RABL6 RALGAPA2 RANBP2 RAPGEF6 RARB RASD1 RAX2 RB1 RB1CC1 RBL1 RBL2 RBM15 RCN1 RECQL5 RELA RELN RESF1 REV1 REV3L RGS7 RHBDL2 RHBG RHOBTB2 RIN2 RIOK3 RMDN3 RNASE11 RNF10 RNF13 RNF139 RNF144A RNF169 RNF180 ROR1 RPAP3 RPGRIP1L RPLP0 RPS6KA3 RPS6KA6 RPS6KB1 RRAS RRP12 RSL1D1 RTEL1 RTF1 RTKN RTN4 RTTN RUBCN RXFP2 RYR1 RYR2 RYR3 SAMD9 SAMHD1 SBNO2 SBSN SCAF8 SCCPDH SCFD2 SCN1B SCN3A SCN4A SCN5A SCN9A SCNN1G SDHAF4 SDK2 SEC24A SEC31A SEL1L3 SELENOP SEMA4D SENP5 SERPINA11 SERPINB10 SERPINI1 SERPINI2 SETD1A SETD2 SETD3 SF3A1 SF3B2 SFSWAP SGK2 SGO1 SH3BP4 SH3KBP1 SH3PXD2B SHARPIN SHQ1 SHROOM4 SIGIRR SIGLEC6 SIK2 SIPA1L3 SLA SLAMF7 SLC15A2 SLC18B1 SLC20A2 SLC22A11 SLC22A9 SLC25A35 SLC25A36 SLC26A5 SLC27A3 SLC27A5 SLC35A4 SLC35D4 SLC35H1 SLC38A5 SLC46A1 SLC47A2 SLC4A1 SLC4A3 SLC4A4 SLC4A5 SLC51A SLC52A1 SLC66A1 SLC7A4 SLC8A1 SLC9A2 SLC9A4 SLC9C2 SLCO5A1 SLIT1 SLIT2 SLITRK4 SLTM SLX4 SMG1 SMG8 SMTNL2 SNED1 SNX31 SNX6 SON SORL1 SOX9 SP100 SPAG6 SPAG9 SPAM1 SPANXN2 SPATA18 SPATA31A6 SPATA31D1 SPATA31G1 SPATA7 SPECC1L SPINT2 SPO11 SPOCK3 SPTA1 SPTAN1 SPTBN5 SRF SRGAP1 SRPK3 SRPX2 SS18L1 ST7L ST8SIA2 STAG2 STAG3 STAP1 STIM1 STIM2 STN1 STOX2 STRA6 SUCO SULF1 SULT1A2 SUPT5H SVEP1 SVOPL SYCP2L SYDE1 SYNE1 SYNE2 SYNM SYNPO2 SYNRG SYT17 SYT7 SZT2 TAC3 TACR3 TAF1 TAF1D TAF1L TAF2 TAF6L TAGAP TAGLN TAOK1 TAP2 TAPBP TAS1R2 TAS1R3 TASOR TBC1D28 TBCA TBL2 TBX10 TCF7L1 TCFL5 TDRD1 TDRD6 TDRD7 TEKT1 TENM1 TENM3 TENM4 TEX14 TEX15 TEX35 TEX47 TFDP2 THBS4 THNSL2 THRA TICAM1 TJAP1 TJP1 TLN1 TLN2 TLR2 TMC4 TMED1 TMED10 TMEM108 TMEM116 TMEM120B TMEM131 TMEM131L TMEM132A TMEM168 TMEM214 TMEM245 TMEM98 TNFRSF13B TNFRSF1A TNFRSF4 TNPO3 TNRC6B TNS1 TOM1L1 TOMM7 TOP1MT TOR1AIP2 TP53 TP53I11 TP63 TPGS2 TPRN TRAF3 TRAF3IP2 TRAPPC8 TRDN TREH TRIM15 TRIM29 TRIM31 TRIM56 TRIM71 TRIM9 TRIO TRIOBP TRIT1 TRMO TRMU TRO TRPC5 TRPM2 TRPM6 TRPS1 TSHZ2 TSHZ3 TSPAN2 TTC21B TTC27 TTC29 TTC39B TTC7A TTK TTLL2 TTLL5 TTN TUBA3E TUBB4B TUBGCP6 TULP4 TXK TYW1 U2SURP UBXN4 UFSP2 UGT2B10 UNC13A UNC13C UNC13D UNKL UPF1 UQCRH UROC1 USF3 USO1 USP19 USP20 USP22 USP26 USP32 USP33 USP4 USP44 USP45 USP5 VEZT VHL VNN2 VPS13D VPS33A VPS35 VPS52 VPS54 VRK2 VSIG1 VWCE VWF WASF2 WDFY4 WDR25 WDR35 WDR4 WDR45B WDR62 WDR64 WDR86 WDTC1 WFS1 WHRN WIPF1 WNK2 WNK4 WRAP73 WSCD1 WSCD2 XDH XIRP2 XKR4 XKRX XPO5 YTHDC2 YY1AP1 ZAN ZBTB32 ZBTB39 ZBTB46 ZC3H12C ZC3HC1 ZCCHC7 ZDHHC1 ZEB2 ZFAND4 ZFHX4 ZFP90 ZFPM2 ZFYVE16 ZFYVE26 ZGRF1 ZKSCAN1 ZMYND8 ZNF12 ZNF142 ZNF148 ZNF165 ZNF200 ZNF212 ZNF233 ZNF28 ZNF300 ZNF326 ZNF334 ZNF35 ZNF366 ZNF41 ZNF439 ZNF44 ZNF442 ZNF461 ZNF462 ZNF470 ZNF473 ZNF483 ZNF527 ZNF536 ZNF551 ZNF556 ZNF581 ZNF587B ZNF607 ZNF641 ZNF671 ZNF676 ZNF679 ZNF700 ZNF724 ZNF750 ZNF780B ZNF799 ZNF827 ZP4 ZRANB2 ZSCAN31 ZSWIM8

Column: NIHMS735489-supplement-10.xlsx-Sheet1-Unnamed_2
Caption: chromosome 1 of Craig Venter’s genome and simulated 100× Illumina paired-end data (Methods and **Supplementary Table 1**)
Genes (34): AR ARHGAP35 ARID1A ARID5B ATM ATRX BAP1 CDH1 CDKN2A DNMT3A EGFR FOXA1 GATA3 HGF KEAP1 KIT MAP3K1 NCOR1 NF1 PBRM1 PIK3CA PIK3R1 POLQ PTEN RAD21 RB1 RPL5 SETD2 SOX9 STAG2 TAF1 TP53 USP9X VHL

Column: NIHMS735489-supplement-10.xlsx-Sheet1-Unnamed_4
Caption: chromosome 1 of Craig Venter’s genome and simulated 100× Illumina paired-end data (Methods and **Supplementary Table 1**)
Genes (44): APC ARHGAP35 ARID1A ARID5B ATM ATRX BRAF CDH1 CDK12 CDKN2A CTCF CTNNB1 EIF4A2 EP300 FBXW7 FGFR3 GATA3 HGF KDM5C KDM6A KMT2C KMT2D KRAS MTOR NCOR1 NRAS NSD1 PBRM1 PIK3CA PIK3R1 PTEN RB1 RUNX1 SETD2 SMAD4 SMC1A STAG2 TBX3 TLR4 TP53 TSHZ2 USP9X VHL WT1

Column: NIHMS735489-supplement-10.xlsx-Sheet1-Unnamed_6
Caption: chromosome 1 of Craig Venter’s genome and simulated 100× Illumina paired-end data (Methods and **Supplementary Table 1**)
Genes (49): APC AR ARID5B ATR AXIN2 BAP1 BRAF BRCA2 CCND1 CDH1 CDKN1B CTNNB1 DNMT3A EP300 FBXW7 FGFR3 FOXA1 H1-2 IDH1 KDM6A KEAP1 KMT2B KMT2C KMT2D MAP3K1 MECOM NAV3 NF1 NFE2L2 NOTCH1 PBRM1 PIK3CA PIK3R1 POLQ PTEN PTPN11 RB1 RPL5 SMC1A SPOP STK11 TAF1 TBX3 TET2 TLR4 TP53 TSHZ3 VHL WT1

Column: NIHMS735489-supplement-10.xlsx-Sheet1-Unnamed_8
Caption: chromosome 1 of Craig Venter’s genome and simulated 100× Illumina paired-end data (Methods and **Supplementary Table 1**)
Genes (42): ACVR1B APC AR ARHGAP35 ARID1A ATR AXIN2 BRAF CDKN1A CTCF CTNNB1 EGFR EP300 EPHA3 FBXW7 H3-5 KEAP1 KMT2C KMT2D KRAS LIFR MAP3K1 MTOR NF1 NOTCH1 NRAS PBRM1 PCBP1 PDGFRA PIK3CA PIK3CG PIK3R1 POLQ PTEN SF3B1 SIN3A TBX3 TP53 TSHZ2 USP9X VEZF1 VHL

Column: NIHMS735489-supplement-10.xlsx-Sheet1-Unnamed_10
Caption: chromosome 1 of Craig Venter’s genome and simulated 100× Illumina paired-end data (Methods and **Supplementary Table 1**)
Genes (33): BRAF CDK12 CDKN1B CTCF EGFR EPHA3 ERBB4 ERCC2 FBXW7 H1-2 HGF KIT KMT2B KMT2C KMT2D MAP3K1 MECOM MTOR NF1 NSD1 PDGFRA PIK3CA PIK3CG POLQ PTEN SETD2 SPOP TBL1XR1 TP53 TSHZ2 TSHZ3 USP9X WT1

Column: NIHMS735489-supplement-10.xlsx-Sheet1-Unnamed_12
Caption: chromosome 1 of Craig Venter’s genome and simulated 100× Illumina paired-end data (Methods and **Supplementary Table 1**)
Genes (23): AJUBA ARID1A BRCA2 CTCF CTNNB1 H2BC5 KMT2C KMT2D KRAS LRRK2 MTOR NAV3 NFE2L2 NOTCH1 PIK3R1 POLQ PTEN SETD2 SMAD2 STAG2 TSHZ2 TSHZ3 VEZF1

Column: NIHMS735489-supplement-10.xlsx-Sheet1-Unnamed_14
Caption: chromosome 1 of Craig Venter’s genome and simulated 100× Illumina paired-end data (Methods and **Supplementary Table 1**)
Genes (21): ARID5B ASXL1 ATR CHEK2 CTCF CTNNB1 EGFR EPHB6 HGF KMT2C KMT2D LRRK2 NAV3 PIK3CA PIK3CG POLQ PTEN SF3B1 TET2 TSHZ2 TSHZ3

Column: NIHMS735489-supplement-10.xlsx-Sheet1-Unnamed_16
Caption: chromosome 1 of Craig Venter’s genome and simulated 100× Illumina paired-end data (Methods and **Supplementary Table 1**)
Genes (16): AJUBA ATRX BRCA2 CCND1 CDH1 CHEK2 ERBB4 FBXW7 FGFR2 KMT2B LRRK2 NSD1 PIK3CA SETBP1 SIN3A TLR4

Column: NIHMS735489-supplement-10.xlsx-Sheet1-Unnamed_18
Caption: chromosome 1 of Craig Venter’s genome and simulated 100× Illumina paired-end data (Methods and **Supplementary Table 1**)
Genes (12): ATM EPHA3 FBXW7 FGFR2 KMT2C NFE2L2 PIK3R1 PPP2R1A PTEN RUNX1 TAF1 TBX3

Column: NIHMS735489-supplement-10.xlsx-Sheet1-Unnamed_20
Caption: chromosome 1 of Craig Venter’s genome and simulated 100× Illumina paired-end data (Methods and **Supplementary Table 1**)
Genes (9): ATM BRAF EGFR EPHA3 KMT2B KRAS NSD1 POLQ SOX9

Column: NIHMS735489-supplement-10.xlsx-Sheet1-Unnamed_22
Caption: chromosome 1 of Craig Venter’s genome and simulated 100× Illumina paired-end data (Methods and **Supplementary Table 1**)
Genes (10): ATRX EGFR ELF3 EPPK1 KMT2D MTOR PCBP1 PIK3R1 POLQ SF3B1

Column: NIHMS735489-supplement-10.xlsx-Sheet1-Unnamed_24
Caption: chromosome 1 of Craig Venter’s genome and simulated 100× Illumina paired-end data (Methods and **Supplementary Table 1**)
Genes (9): APC ARID1A ATRX EP300 ERBB4 FLT3 SETD2 TBX3 TSHZ2

Column: NIHMS735489-supplement-10.xlsx-Sheet1-Unnamed_26
Caption: chromosome 1 of Craig Venter’s genome and simulated 100× Illumina paired-end data (Methods and **Supplementary Table 1**)
Genes (7): AKT1 H1-2 LIFR NAV3 PIK3CA POLQ USP9X

Column: NIHMS735489-supplement-10.xlsx-Sheet1-Unnamed_28
Caption: chromosome 1 of Craig Venter’s genome and simulated 100× Illumina paired-end data (Methods and **Supplementary Table 1**)
Genes (6): AR ERBB4 ERCC2 KIT POLQ RPL5

Column: NIHMS735489-supplement-10.xlsx-Sheet1-Unnamed_30
Caption: chromosome 1 of Craig Venter’s genome and simulated 100× Illumina paired-end data (Methods and **Supplementary Table 1**)
Genes (5): ATM EPHA3 KMT2C NAV3 NCOR1

Column: NIHMS735489-supplement-10.xlsx-Sheet1-Unnamed_32
Caption: chromosome 1 of Craig Venter’s genome and simulated 100× Illumina paired-end data (Methods and **Supplementary Table 1**)
Genes (5): EP300 EPHA3 KMT2C KMT2D SOX9

Column: NIHMS735489-supplement-7.xlsx-Sheet1-A_list_of_624_cancer-associated_genes_compiled_from_literature
Caption: found that 140 of these harbor 285 somatic complex indels in the samples analyzed (**Supplementary Table 7**)
Genes (618): ABCB1 ABCB11 ABCC2 ABCC4 ABL1 ABL2 ACO1 ACVR1B ACVR2A ACVR2B ADGRA2 ADNP AJUBA AKT1 AKT2 AKT3 ALK ALKBH6 ALOX12B ALPK2 AMER1 APC APCDD1 APOL2 AR ARAF ARFRP1 ARHGAP35 ARID1A ARID1B ARID2 ARID5B ARL11 ASXL1 ASXL2 ASXL3 ATM ATP5F1B ATR ATRIP ATRX AURKA AURKB AXIN1 AXIN2 AXL AZGP1 B2M B4GALT3 BABAM2 BACH1 BAK1 BAP1 BARD1 BCL2 BCL2L11 BCL2L2 BCL6 BCLAF1 BCOR BCORL1 BCR BLM BMPR1A BRAF BRCA1 BRCA2 BRIP1 BRWD3 BTG1 BTK BUB1B CAP2 CARD11 CASP8 CBFB CBL CBLB CBLC CCN6 CCND1 CCND2 CCND3 CCNE1 CD1D CD70 CD79A CD79B CDC27 CDC73 CDH1 CDH12 CDH18 CDK12 CDK4 CDK6 CDK8 CDKN1A CDKN1B CDKN2A CDKN2B CDKN2C CEBPA CENPL CEP76 CERS2 CHD4 CHD8 CHEK1 CHEK2 CHUK CIC CNBD1 CNKSR1 COL7A1 COMT CRBN CREBBP CRKL CRLF2 CSF1R CTCF CTNNA1 CTNNB1 CUL4A CUL4B CUX1 CYLD CYP17A1 CYP1B1 CYP2C19 CYP2C8 CYP2D6 CYP3A4 CYP3A5 DAXX DCAF6 DDB2 DDR1 DDR2 DDX11 DDX3X DDX5 DIAPH1 DICER1 DIDO1 DIS3 DIS3L2 DKC1 DLC1 DNER DNMT1 DNMT3A DOCK8 DOT1L DPYD ECSCR EGFR EGR3 EIF2S2 EIF3A EIF4A2 ELANE ELF3 ELOC EME1 EME2 EML4 EMSY EP300 EPHA2 EPHA3 EPHA5 EPHB1 EPHB2 EPHB6 EPPK1 ERBB2 ERBB3 ERBB4 ERCC1 ERCC2 ERCC3 ERCC4 ERCC5 ERG ESR1 ESR2 ETV1 ETV4 ETV5 ETV6 EWSR1 EXO1 EXT1 EXT2 EZH1 EZH2 EZR FAH FANCA FANCB FANCC FANCD2 FANCE FANCF FANCG FANCI FANCL FANCM FAS FAT1 FAT3 FBXW7 FCGR1A FCGR2A FCGR3A FGF10 FGF12 FGF14 FGF19 FGF23 FGF3 FGF4 FGF6 FGF7 FGFBP1 FGFR1 FGFR2 FGFR3 FGFR4 FH FLCN FLT1 FLT3 FLT4 FOXA1 FOXA2 FOXL2 FOXQ1 FUBP1 FZD1 GAB2 GATA1 GATA2 GATA3 GBA1 GID4 GJB2 GNA11 GNA13 GNAQ GNAS GNB1 GPC3 GPS2 GRIN2A GRM3 GSK3B GSTP1 GUCY1A2 H1-2 H1-4 H2BC5 H3-3A H3-5 H3C2 H4C5 HAUS3 HDAC4 HES1 HFE HGF HIF1A HLA-A HLA-B HLA-G HMBS HNF1A HRAS HSP90AB1 IDH1 IDH2 IGF1 IGF1R IGF2 IKBKE IKZF1 IL7R ING1 INHA INHBA INPPL1 IPO7 IRF4 IRS2 ITGAV ITK ITPA JAK1 JAK2 JAK3 JUN KAT6A KDM5A KDM5C KDM6A KDR KEAP1 KIF5B KIT KLF4 KLHL6 KMT2A KMT2B KMT2C KMT2D KRAS LIFR LMO1 LRP1B LRP2 LRRK2 MAN1B1 MAP2K1 MAP2K2 MAP2K4 MAP3K1 MAP3K13 MAP3K15 MAP4K1 MAP4K3 MAPK1 MAPK8IP1 MAX MBD1 MC1R MCL1 MDM2 MDM4 MECOM MED12 MED23 MEF2A MEF2B MEN1 MET MGA MITF MLH1 MNDA MORC4 MPL MRE11 MSH2 MSH6 MTAP MTHFR MTOR MUTYH MXRA5 MYB MYC MYCL MYCN MYD88 MYLK NAV3 NBN NBPF1 NCOR1 NEIL1 NF1 NF2 NFE2L2 NFKBIA NIBAN2 NKX2-1 NOTCH1 NOTCH2 NOTCH3 NOTCH4 NPM1 NQO1 NRAS NRP2 NSD1 NTN4 NTRK1 NTRK2 NTRK3 NUP93 ODAM OTUD7A PAK3 PAK5 PALB2 PARP1 PARP2 PARP3 PARP4 PAX5 PBRM1 PCBP1 PCDH10 PDAP1 PDCD2L PDGFRA PDGFRB PDK1 PDSS2 PHF6 PHOX2B PIK3C2G PIK3C3 PIK3CA PIK3CG PIK3R1 PIK3R2 PLCG2 PML PMS2 PNRC1 POLD1 POLE POLH POLI POLK POLQ PORCN POU2AF1 POU2F2 PPM1D PPP2R1A PPP6C PRDM1 PRKAR1A PRKDC PRLR PRPF40B PRSS1 PRSS8 PTCH1 PTEN PTPN11 PTPRC PTPRD QKI RAB40A RAC1 RAD21 RAD50 RAD51 RAD51B RAD51C RAD51D RAD52 RAD54L RAF1 RALY RARA RASA1 RB1 RBM10 RBMX RECQL4 REL RET REV3L RHBDF2 RHEB RHOA RICTOR RIT1 RMI1 RMI2 RNF43 ROS1 RPA1 RPA2 RPA4 RPL22 RPL5 RPS14 RPS15 RPS2 RPTOR RUNX1 RUNX1T1 RUNX3 RXRA SBDS SDHA SDHAF2 SDHB SDHC SDHD SERPINA1 SERPINB13 SETBP1 SETD2 SETDB1 SF1 SF3B1 SGK1 SH2B3 SH2D1A SIN3A SIRPA SIRT4 SLC19A1 SLC22A2 SLC25A13 SLCO1B3 SLX4 SMAD2 SMAD3 SMAD4 SMARCA4 SMARCB1 SMARCD1 SMARCE1 SMC1A SMC3 SMO SNX25 SOCS1 SOD2 SOS1 SOX10 SOX17 SOX2 SOX9 SPEN SPOP SPRY4 SRC SRSF2 SRY STAG2 STAT3 STAT4 STK11 STK38 STX2 SUFU SULT1A1 SUZ12 SYK SZRD1 TAF1 TBC1D12 TBL1XR1 TBX3 TCF7L2 TELO2 TENT4B TENT5C TERT TET2 TFG TGFBR1 TGFBR2 TIMM17A TIPARP TLK2 TLR4 TMEM127 TMPRSS2 TNF TNFAIP3 TNFRSF14 TOP1 TOP3A TOP3B TP53 TP53BP1 TPMT TPX2 TRAF3 TRAF7 TRIM37 TRRAP TSC1 TSC2 TSHR TSHZ2 TSHZ3 TYMS TYR U2AF1 U2AF2 UGT1A1 UMPS UROD USP1 USP9X VANGL2 VEZF1 VHL WAC WAS WASF3 WDR48 WHR1 WNK1 WRN WT1 XPA XPC XPO1 XRCC2 XRCC3 ZFHX3 ZNF217 ZNF703 ZRANB3 ZRSR2

Column: NIHMS735489-supplement-8.xlsx-Sheet1-Unnamed_2
Caption: above sites. We found that they are largely supported if coverage is reasonably high (**Supplementary Table 8**)
Genes (140): ABCG2 ABL1 ACO1 ACVR2A ACVR2B AJUBA ALK ALPK2 APC AR ARHGAP35 ARID1A ARID5B ATM ATRX AXIN1 BACH1 BAP1 BCOR BLM BRAF BRWD3 CASP8 CBLB CDH1 CDK8 CDKN1A CDKN2A CENPL CHD8 CIC CREBBP CTCF CUL4B CUX1 DIDO1 DLC1 DNMT3A DPYD EGFR ELF3 EP300 EPHA2 EPHA3 EPHB2 EPPK1 ERBB2 ERBB4 ETV6 EXO1 EXT1 FANCC FANCE FAT1 FAT3 FGF23 FGF3 FOXA1 FUBP1 GATA3 GPS2 GRM3 H3C2 HDAC4 HES1 HGF HIF1A HLA-A HLA-B IDH2 ING1 INHBA INPPL1 IRS2 JAK2 KAT6A KDM5A KDM6A KDR KEAP1 KIT LRP1B LRP2 MAP3K1 MAP4K1 MED12 MED23 MET MLH1 MRE11 MSH6 MYLK NCOR1 NF1 NFE2L2 NFKBIA NOTCH4 NSD1 NTRK3 PAK5 PALB2 PARP1 PBRM1 PDCD2L PIK3CA PIK3R1 PLCG2 PMS2 POLE POLQ PPM1D PPP6C PRPF40B PTEN PTPRC QKI RAD21 RAD52 RAF1 RB1 RECQL4 RNF43 RPL5 SETBP1 SETD2 SIRT4 SOD2 SOX9 SPEN STAG2 SZRD1 TAF1 TP53 TRAF3 TSHZ2 TSHZ3 USP1 USP9X VHL WRN
